Paper: PMC8313990
Source: Rummagene, which extracts columns of genes from supplementary tables. Genes are given as human symbols even where the study used another organism, and not in the table's order.

Column: Table_10.XLSX-K_VS_K_3-KO_name
Caption: genes involved in β-glucan synthesis in fungi at different developmental stages are shown in **Supplementary Table 10**  Click here for additional data file
Genes (18): ARHGAP39, CDC42, CHEK2, GANAB, LIMK1, MAPK7, MOGS, NEK2, PASK, PLK1, PRKX, RAB6A, RAC1, RAP1A, RHEB, RHOA, SGK2, STK16

Column: Table_10.XLSX-K1_VS_K_3-KO_name
Caption: genes involved in β-glucan synthesis in fungi at different developmental stages are shown in **Supplementary Table 10**  Click here for additional data file
Genes (12): CDC42, GANAB, LIMK1, MAPK7, NEK2, PASK, PLK1, PRKX, RAB6A, RAC1, RAP1A, RHEB
